Paper: PMC10353907
Source: Rummagene, which extracts columns of genes from supplementary tables. Genes are given as human symbols even where the study used another organism, and not in the table's order.

Column: MI2023-6680731.pdf-3-HSP90AA1
Genes (17): AVPR2 CCL28 CTSG DEFB1 DES DMBT1 FAM3B HSP90AB1 LTF NLRX1 PDGFA PSMA7 SCGB3A1 SEMA3G SLURP1 SPINK5 STC2

Column: MI2023-6680731.pdf-3-Unnamed_0
Genes (8): AVPR2 CTSG DEFB1 DES DMBT1 LTF PDGFA STC2

Column: MI2023-6680731.pdf-8-1_330; MI2023-6680731.pdf-8-Unnamed_3
Genes (12): CDKN2A CSMD3 FAT1 KMT2D LRP1B MUC16 NOTCH1 PCLO PIK3CA SYNE1 TP53 TTN

Column: MI2023-6680731.pdf-9-NSD1; MI2023-6680731.pdf-9-NSD1_1
Genes (7): CASP8 DMD DNAH5 FLG PKHD1L1 RYR2 USH2A

Column: MI2023-6680731.pdf-10-HNRNPA2B1
Genes (7): FTO HNRNPC IGFBP1 IGFBP2 IGFBP3 LRPPRC METTL3
